Paper: PMC2880577
Source: Rummagene, which extracts columns of genes from supplementary tables. Genes are given as human symbols even where the study used another organism, and not in the table's order.

Column: v1.xml-Table_2-IGHD
Genes (5): MAB21L3, ACKR2, UBA7, DIO2, CENPX
